Paper: PMC7733187
Gene lists read by software from the paper's tables and supplementary files (Rummagene). Names were converted to human gene symbols, whatever the organism studied; row order is not kept.

Column: jitc-2020-001866supp007.xlsx-IP-IP_proteins
Genes (39): ACAT1, ACTA1, ALDH1A3, ALDOA, ARHGEF10, CAD, CCT3, CLTC, CNP, DYNC1H1, EEF1E1, EEF1G, EHD4, EXOC3, EXOC4, GCN1, H1-2, HSP90AA1, HSPD1, IPO7, LDHA, MTCL2, MYH9, NSF, PABPC1, PGAM1, PGK1, PHB1, PRKDC, RPL35, RPS13, RPS14, RPS16, SLC25A5, TKT, TNFAIP3, VIM, XPO1, YWHAZ

Column: jitc-2020-001866supp007.xlsx-high_express-Description
Genes (12): CLTC, CNP, DYNC1H1, EEF1E1, EEF1G, EXOC2, IPO7, MYH9, PABPC1, PDIA3, PHB1, TKT

Column: jitc-2020-001866supp006.xlsx-KEGG_ANTIGEN_PROCESSING_AND_PRE-PROBE
Genes (81): B2M, CALR, CANX, CD4, CD74, CD8A, CD8B, CIITA, CREB1, CTSB, CTSL, CTSS, HLA-A, HLA-B, HLA-C, HLA-DMA, HLA-DMB, HLA-DOA, HLA-DOB, HLA-DPA1, HLA-DPB1, HLA-DQA1, HLA-DQA2, HLA-DQB1, HLA-DRA, HLA-DRB1, HLA-DRB5, HLA-E, HLA-F, HLA-G, HSP90AA1, HSP90AB1, HSPA1A, HSPA1B, HSPA1L, HSPA2, HSPA4, HSPA5, HSPA6, HSPA8, IFI30, IFNA1, IFNA10, IFNA13, IFNA14, IFNA16, IFNA17, IFNA2, IFNA21, IFNA4, IFNA5, IFNA6, IFNA7, IFNA8, KIR2DL1, KIR2DL3, KIR2DL4, KIR2DS4, KIR3DL1, KIR3DL2, KIR3DL3, KLRC1, KLRC2, KLRC3, KLRC4, KLRD1, LGMN, LTA, NFYA, NFYB, NFYC, PDIA3, PSME1, PSME2, PSME3, RFX5, RFXANK, RFXAP, TAP1, TAP2, TAPBP

Column: jitc-2020-001866supp006.xlsx-KEGG_JAK_STAT_SIGNALING_PATHWAY-PROBE
Genes (155): AKT1, AKT2, AKT3, BCL2L1, CBL, CBLB, CBLC, CCND1, CCND2, CCND3, CISH, CLCF1, CNTF, CNTFR, CREBBP, CRLF2, CSF2, CSF2RA, CSF2RB, CSF3, CSF3R, CSH1, CTF1, EP300, EPO, EPOR, GH1, GH2, GHR, GRB2, IFNA1, IFNA10, IFNA13, IFNA14, IFNA16, IFNA17, IFNA2, IFNA21, IFNA4, IFNA5, IFNA6, IFNA7, IFNA8, IFNAR1, IFNAR2, IFNB1, IFNE, IFNG, IFNGR1, IFNGR2, IFNK, IFNL1, IFNL2, IFNL3, IFNLR1, IFNW1, IL10, IL10RA, IL10RB, IL11, IL11RA, IL12A, IL12B, IL12RB1, IL12RB2, IL13, IL13RA1, IL13RA2, IL15, IL15RA, IL19, IL2, IL20, IL20RA, IL20RB, IL21, IL21R, IL22, IL22RA1, IL22RA2, IL23A, IL23R, IL24, IL26, IL2RA, IL2RB, IL2RG, IL3, IL3RA, IL4, IL4R, IL5, IL5RA, IL6, IL6R, IL6ST, IL7, IL7R, IL9, IL9R, IRF9, JAK1, JAK2, JAK3, LEP, LEPR, LIF, LIFR, MPL, MYC, OSM, OSMR, PIAS1, PIAS2, PIAS3, PIAS4, PIK3CA, PIK3CB, PIK3CD, PIK3CG, PIK3R1, PIK3R2, PIK3R3, PIK3R5, PIM1, PRL, PRLR, PTPN11, PTPN6, SOCS1, SOCS2, SOCS3, SOCS4, SOCS5, SOCS7, SOS1, SOS2, SPRED1, SPRED2, SPRY1, SPRY2, SPRY3, SPRY4, STAM, STAM2, STAT1, STAT2, STAT3, STAT4, STAT5A, STAT5B, STAT6, TPO, TSLP, TYK2

Column: jitc-2020-001866supp006.xlsx-KEGG_CELL_ADHESION_MOLECULES_CA-PROBE
Genes (131): ALCAM, CADM1, CADM3, CD2, CD22, CD226, CD274, CD276, CD28, CD34, CD4, CD40, CD40LG, CD58, CD6, CD80, CD86, CD8A, CD8B, CD99, CDH1, CDH15, CDH2, CDH3, CDH4, CDH5, CLDN1, CLDN10, CLDN11, CLDN14, CLDN15, CLDN16, CLDN17, CLDN18, CLDN19, CLDN2, CLDN20, CLDN22, CLDN23, CLDN3, CLDN4, CLDN5, CLDN6, CLDN7, CLDN8, CLDN9, CNTN1, CNTN2, CNTNAP1, CNTNAP2, CTLA4, ESAM, F11R, GLG1, HLA-A, HLA-B, HLA-C, HLA-DMA, HLA-DMB, HLA-DOA, HLA-DOB, HLA-DPA1, HLA-DPB1, HLA-DQA1, HLA-DQA2, HLA-DQB1, HLA-DRA, HLA-DRB1, HLA-DRB5, HLA-E, HLA-F, HLA-G, ICAM1, ICAM2, ICAM3, ICOS, ICOSLG, ITGA4, ITGA6, ITGA8, ITGA9, ITGAL, ITGAM, ITGAV, ITGB1, ITGB2, ITGB7, ITGB8, JAM2, JAM3, L1CAM, MADCAM1, MAG, MPZ, MPZL1, NCAM1, NCAM2, NECTIN1, NECTIN2, NECTIN3, NEGR1, NEO1, NFASC, NLGN1, NLGN2, NLGN3, NLGN4X, NRCAM, NRXN1, NRXN2, NRXN3, OCLN, PDCD1, PDCD1LG2, PECAM1, PTPRC, PTPRF, PTPRM, PVR, SDC1, SDC2, SDC3, SDC4, SELE, SELL, SELP, SELPLG, SIGLEC1, SPN, VCAM1, VCAN

Column: jitc-2020-001866supp006.xlsx-KEGG_NATURAL_KILLER_CELL_MEDIAT-PROBE
Genes (131): ARAF, BID, BRAF, CASP3, CD244, CD247, CD48, CHP2, CSF2, FAS, FASLG, FCER1G, FCGR3A, FCGR3B, FYN, GRB2, GZMB, HCST, HLA-A, HLA-B, HLA-C, HLA-E, HLA-G, HRAS, ICAM1, ICAM2, IFNA1, IFNA10, IFNA13, IFNA14, IFNA16, IFNA17, IFNA2, IFNA21, IFNA4, IFNA5, IFNA6, IFNA7, IFNA8, IFNAR1, IFNAR2, IFNB1, IFNG, IFNGR1, IFNGR2, ITGAL, ITGB2, KIR2DL1, KIR2DL3, KIR2DL4, KIR2DS4, KIR3DL1, KIR3DL2, KLRC1, KLRC2, KLRC3, KLRD1, KLRK1, KRAS, LAT, LCK, LCP2, MAP2K1, MAP2K2, MAPK1, MAPK3, MICA, MICB, NCR1, NCR2, NCR3, NFAT5, NFATC1, NFATC2, NFATC3, NFATC4, NRAS, PAK1, PIK3CA, PIK3CB, PIK3CD, PIK3CG, PIK3R1, PIK3R2, PIK3R3, PIK3R5, PLCG1, PLCG2, PPP3CA, PPP3CB, PPP3CC, PPP3R1, PPP3R2, PRF1, PRKCA, PRKCB, PRKCG, PTK2B, PTPN11, PTPN6, RAC1, RAC2, RAC3, RAET1E, RAET1G, RAET1L, RAF1, SH2D1A, SH2D1B, SH3BP2, SHC1, SHC2, SHC3, SHC4, SOS1, SOS2, SYK, TNF, TNFRSF10A, TNFRSF10B, TNFRSF10C, TNFRSF10D, TNFSF10, TYROBP, ULBP1, ULBP2, ULBP3, VAV1, VAV2, VAV3, ZAP70

Column: jitc-2020-001866supp006.xlsx-KEGG_RIBOSOME-PROBE
Genes (87): FAU, MRPL13, RPL10, RPL10A, RPL10L, RPL11, RPL12, RPL13, RPL13A, RPL14, RPL15, RPL17, RPL18, RPL18A, RPL19, RPL21, RPL22, RPL22L1, RPL23, RPL23A, RPL24, RPL26, RPL26L1, RPL27, RPL27A, RPL28, RPL29, RPL3, RPL30, RPL31, RPL32, RPL34, RPL35, RPL35A, RPL36, RPL36A, RPL36AL, RPL37, RPL37A, RPL38, RPL39, RPL3L, RPL4, RPL41, RPL5, RPL6, RPL7, RPL7A, RPL8, RPL9, RPLP0, RPLP1, RPLP2, RPS10, RPS11, RPS12, RPS13, RPS15, RPS15A, RPS16, RPS17, RPS18, RPS19, RPS2, RPS20, RPS21, RPS23, RPS24, RPS25, RPS26, RPS27, RPS27A, RPS27L, RPS28, RPS29, RPS3, RPS3A, RPS4X, RPS4Y1, RPS5, RPS6, RPS7, RPS8, RPS9, RPSA, RSL24D1, UBA52

Column: jitc-2020-001866supp006.xlsx-KEGG_RNA_POLYMERASE-PROBE
Genes (29): POLR1A, POLR1B, POLR1C, POLR1D, POLR1E, POLR1H, POLR2A, POLR2B, POLR2C, POLR2D, POLR2E, POLR2F, POLR2G, POLR2H, POLR2I, POLR2J, POLR2J2, POLR2J3, POLR2K, POLR2L, POLR3A, POLR3B, POLR3C, POLR3D, POLR3F, POLR3G, POLR3GL, POLR3H, POLR3K
